Source: Rummagene, which extracts columns of genes from supplementary tables. Genes are given as human symbols even where the study used another organism, and not in the table's order.

Genes (24): MSH6, GREM1, ABCB1, MMP9, XRCC1, VDR, ADIPOR1, BMP4, ADIPOQ, KRAS, MTR, SMAD7, TP53, CYP1A1, CCND1, NQO1, TERT, MTHFR, CDH1, MDM2, PTGS2, RHPN2, PPARG, BMP2
Column: 12935_2018_Article_656.nxml--Gene
Caption: Significant associations in subgroup analyses were shown in Table **2**  Genetic variants associated with NHCRC after meta-analyses of at least three independent datasets (subgroup meta-analyses)TGF-β1LOC105376400KRASADIPOR1ADIPOQmiR-196a2BMP2BMP4SMAD7GREM1-SCG5CCND1MTHFRABCB1CYP1A1MDM2CCAT2VDRPPARGTP53XRCC1miR-27aMMP9PTGS2C11orf92–C11orf93CDH1RHPN2TERTNQO1MTRRFC/SLC19A1GREM1MSH6

Paper: PMC6180373
